Paper: PMC12317016 (part 1 of 2)
Gene lists read by software from the paper's tables and supplementary files (Rummagene). Names were converted to human gene symbols, whatever the organism studied; row order is not kept.

Column: 41392_2025_2321_MOESM1_ESM.docx-6-Antibodies
Genes (15): PTPRC, CD81, PECAM1, GPC3, EPCAM, AFP, AKR1B1, KRT19, CD63, SLC2A1, CD34, SLC7A11, STAT3, CD36, FASN

Column: 41392_2025_2321_MOESM4_ESM.xlsx-Sheet1-Supplementary_Data_3_The_list_of_1965_upregulated_genes_in_Huh-7_SR_compared_to_parental_cells
Genes (1917): PON3, PDE5A, ABCG8, KCNJ3, MYL5, NIBAN1, KDELR3, IGFBP5, LYPD1, ARMH1, B3GNT3, SMPX, CHST9, IL1R2, ST3GAL5, WDR83, GLI4, ADH1C, HSD17B11, OSBPL7, KANK4, IDNK, LIPH, ITPR2, TGFBI, NPNT, BTN3A2, SPOCK3, GSTM1, EPPK1, SPEF2, CCDC9B, SH2B2, DNAAF4, RTL6, SLC46A3, LPXN, RAB33B, TLCD5, CRACD, RIMS3, TPD52L1, CREB3L3, COL28A1, NEBL, C17orf100, SGCB, TSPAN2, FBN2, TENM2, HECW2, PLEKHN1, CSAD, SNORC, CRIP2, GCKR, ATXN1, PLA2R1, CTH, SIK1, ADAMTS20, DENND3, UNC5B, SIRT3, IGSF23, CA13, MLXIPL, RHPN1, TRAF1, SPACA9, GARIN5A, SIDT2, S100A11, OSBPL1A, ARL4A, AP3S1, TRAPPC6A, ZEB2, EPS8L1, PCSK4, COL4A2, ZBTB8A, VSIG1, IQUB, BAHCC1, ZNF671, FAM153A, WHRN, CLDN9, SHH, KCNJ8, MYOCD, MELTF, ANO8, CLEC5A, TUBA1A, ABCC9, ADCYAP1, PLD2, KSR1, GAB1, BEST1, NCOA7, ZNF462, THRA, TMEM263, APAF1, XCL1, ACSL5, H2BC21, SPATA20, CD37, NNMT, DTD2, IGDCC4, MTURN, BRD3OS, ANKRD6, PNKP, TM4SF4, MAP3K15, C19orf73, ZNF829, ENO2, AREG, SUSD4, AMY2B, PDGFRL, PAPPA2, ABRACL, GRIN2A, TRIM9, RASA4, LRRC66, LENG8, PTGIS, NUDT18, SUMF2, AFF2, AMH, PNPLA4, CNFN, PPIL6, LAYN, AMZ1, CACNB3, MRTFA, YPEL1, ERP29, DAO, CDHR5, CYB5D2, VGLL4, PLPPR4, PLCG1, GPR146, VTN, RASL12, C12orf57, ZNF497, RASSF10, LYL1, CDC42EP3, CRACR2B, CCDC102A, RABAC1, LGR5, PRDM11, VEPH1, FOXO4, HPN, SEMA3G, H2AC11, PLXNC1, LAMA4, RNLS, CLTRN, ALDH3B1, HBEGF, IFNGR1, SPIRE2, H2AJ, CCDC40, FZD5, ADAM28, PITX2, TAFA2, CARMIL3, COL1A1, CPM, WIPI1, RGL1, C16orf86, CDKN2B, DLG4, GARNL3, SERPINA1, CIRBP, SEMA4B, PIGQ, ABCA9, COL6A2, H1-2, SAMD13, NPM2, TESK2, CXXC4, HLA-A, MVP, C1RL, SULT1E1, ELF3, SPON2, NTN4, SRGAP2B, LBX2, FAM20A, RFNG, PLSCR3, CARD19, SLC29A4, FGL1, LYZ, PRSS12, EFR3B, TMEM144, DPP7, HP, TRIM44, LDAF1, PTCH1, DNAH5, TRIM29, RAC2, ADAMTS15, ALPK1, CSRP2, MMP14, PCK2, SMIM24, HMOX1, COX14, OSBP2, MICALL2, SHARPIN, NUAK1, HES6, COL7A1, CCDC112, PIEZO1, SEMA3B, CFAP69, ANO9, CPPED1, ZBTB20, TBX15, MKNK2, ANGPTL2, MEX3D, TNXB, MN1, TMEM160, OTUD1, CCN3, FABP1, RPS10-NUDT3, AKR1B1, PDGFA, NEK11, ABHD17C, KCNK6, LRRC31, TNK2, SULF2, PPFIA4, CRYM, LGALS3BP, SLC23A1, ULK4, CRIP1, KREMEN1, DNAAF3, NCF2, HSD11B1L, PKHD1, CHMP2A, RND1, AKAP12, GATM, G0S2, STX4, BMPER, PTPRZ1, BTBD9, CEBPD, PLPP1, TMEM178B, RTN4RL1, RAB17, LGI1, NRK, LOXL2, EPOR, CPE, SCARB2, EFCAB12, IFT140, INPP5J, BTBD2, DCLK2, FBXO16, LOC728743, MDGA1, ALPL, HOOK2, PIERCE1, TBC1D2, AMIGO2, MST1R, DALRD3, FSIP2, PTPRM, PTX3, DSC3, ANXA4, MAP3K6, SGSM1, FAXDC2, FGD6, PPP1R3C, PLCD3, CCDC85A, TBC1D3K, IFI27L1, TCN2, CADM1, TCEAL3, PGM2L1, BTN3A3, PPP1R26, CDHR2, SEPTIN1, BCAS1, ULK2, VEGFB, KPNA7, CCDC74B, MISP3, HPR, ITGB4, PKD1L2, TRAPPC5, BRSK1, C1orf56, TMSB15B, TAPBP, TRIM45, GPR37, DMRTA1, CA5B, WNT4, ASTN2, SLC27A5, STEAP1, GPR176, PLEKHO1, SRGAP2C, POU6F2, SYTL4, TMEM184B, KRTAP19-5, TNFAIP3, IL17RC, SLC66A3, GPLD1, ERN1, GFI1, GABBR1, TMEM54, PPARGC1A, BIRC3, LRMDA, ELOVL4, PLSCR1, MYEF2, GLB1L3, CCN5, MT1E, CASZ1, LARP6, COL4A5, ARNT2, BCL2L11, HBQ1, TBKBP1, CTSS, ENTPD2, CNTN5, SPMIP1, SERPINA4, TCTN2, ALG10B, MT2A, LRRC56, EPB41L4B, SLC48A1, CCDC80, NPR3, TMEM63C, SP100, PRRT2, FYN, GPAT2, CDK19, SRD5A3, ANKDD1B, DLGAP1, EID1, BTBD19, MMP24, SLC22A23, GABARAPL1, APOH, SLC8A1, NRCAM, TP53INP2, CAPN2, LDLRAD3, IL22RA1, GJB2, CNTNAP1, UPK3BL2, AGT, PMM1, ADGRL3, GIPR, GRM3, GPX8, CD55, ATG16L2, APBB2, ABCG1, DEFB1, LTBP4, MATN2, TMEM139, COL4A3, MPP1, ZNF404, GNB4, LAMA3, NPHP1, METRN, AGPAT4, SSH3, ZNF512B, BMP6, OLFML3, GABRA4, GTPBP2, CABLES1, TNFRSF19, RRAGD, PRICKLE1, PKIA, CLIP1, NCAM2, ABCA10, PDZD7, KCNJ5, BBS1, ZNF211, SAT1, NUMBL, THBS3, KCTD15, SOSTDC1, CCDC183, RETSAT, ACKR3, IQCE, KHDC1, TPRG1, FRAS1, ZNF865, TXNRD3, TGFB1, TMEM256, UACA, TCF3, AXL, TP53INP1, SULT1C4, DRC2, TMEM51, CRAT, MT1G, PPM1M, KRT7, SLC22A4, RALGPS1, RALGDS, NINL, SVOPL, EPB41L1, SLC30A1, CASTOR1, MAF, CDYL2, BBS12, SORD, TMEM63A, EFNB3, GPC4, MAP2K6, C20orf96, ZNF229, BHLHE41, KYNU, ADRB2, RDH16, SGSM2, EFEMP2, PLTP, ACSF2, ZNF235, LGSN, COL3A1, BLOC1S1, ACOT9, P4HTM, PTGES3L-AARSD1, PPFIBP2, HES4, RAB27B, FGF2, MXI1, TMEM151A, KCTD18, EPHA10, H4C14, ME3, PIK3CD, PORCN, A4GALT, H2BC4, TMPRSS9, PTPRQ, PLCXD3, DGAT1, STAT5A, TSPAN5, PPP2R2B, CDC42EP2, ECI1, EEIG2, MEAK7, F2R, SLC22A3, ARHGAP12, RETREG1, ZFP28, TMEM234, ANXA2R, IFI27L2, ZFHX2, MRGPRF, PSME1, ANGPTL4, CYBRD1, CACNG4, GAS2L1, SOX5, PLXNA1, TDO2, INAFM1, HHAT, GSN, TM7SF2, SYTL1, VMAC, AKR1C2, TUSC3, PLIN5, SERPINE2, GALK1, LAMB2, NUPR1, DUOX2, FBXO27, PLIN4, PCSK5, PBXIP1, KCTD11, DDR1, CEACAM19, ARSD, GLIPR1, CROCC, RFX5, PARP10, ENPP4, SETD7, TFF3, APOBR, PFKP, HSD17B14, SULT1B1, PNRC1, SCN4A, UCP2, GNPTG, CELSR3, SAMD11, AOPEP, F12, DNPH1, FAM13C, TGIF1, NCKAP5L, IFT70B, IGF1, TMSB4X, ADGRB3, COL12A1, BAIAP2L2, PHYKPL, MMP17, RARRES2, UBA7, ATOSB, EME2, SMPDL3B, FHIP1A, FAM117B, KMT5C, CFD, IFFO2, DNM1, CAPN12, TNNT1, DGKA, GPR162, RNF103, ARSA, SEMA6C, PITPNM2, GFRA1, PRX, KCND1, EIF4EBP1, PGLS, WDR31, CLIC6, MPND, SGK1, C12orf75, CCT6B, CTSB, PRXL2B, HS3ST3B1, PCYOX1, OCEL1, RASSF4, SLC2A10, FSD1L, ZSCAN31, NEURL1, HEBP1, MAP3K14, CGREF1, ENAH, SLC34A3, SLC41A2, AMT, TMEM42, ADM2, GLP2R, NAT14, ACSS1, SLC6A9, QPCT, HTR1F, TMUB2, PDCD4, PHYHIPL, ACOT12, APOL1, SLC26A11, EPHX1, PRG4, CLDN11, MTHFR, COL8A2, CKAP4, UGT2B7, SNX29, SATB1, SEPTIN6, H2BC11, STXBP6, DEPTOR, KCTD17, CCDC85B, EMP3, ZNF274, SHROOM3, FAM241A, C10orf67, FAM47E, PET100, IRAK3, BDH2, LYRM9, CIDEB, TLCD4, RAB29, TRAM1L1, ZNF618, HABP2, MLLT6, CDH2, AMOT, TMEM80, ZNF132, CLGN, PRKCE, SLC39A5, TMEM8B, CSF1, ZNF358, RAG1, PLEKHA7, PRODH2, CDH17, NDST3, HIP1R, STEAP2, CNTNAP3B, TLR2, FMO5, SH3RF2, MSRB3, ARL6IP5, ENTPD8, GPR153, VANGL2, ZNF362, ZNF827, H2AC6, CRISPLD1, TUB, EXOC1, LDLRAD4, PTGS2, TPBG, CHST13, STAT2, CYB561, HSPA12A, IGSF9, B9D2, CHPF2, UNC93A, RENBP, CCNI2, ZSWIM8, SFRP4, LIMS2, SLC8B1, NDRG1, AMPD3, CAMK2N1, MMP24OS, RAVER2, TOM1L1, UGT1A4, MICOS13, ANXA8L1, PALLD, TIMP4, GPR157, TYMP, TSPOAP1, TNFSF10, IDS, PDIA5, ZNF568, CFB, GPR161, GPR137B, FZD8, TIMP2, MZF1, PHETA1, IDUA, CERS1, SH3PXD2B, SPRED3, ZNF616, CSTA, CXCL12, CCDC28B, FAM222A, RGL2, QSOX1, CRTAP, ECE1, RUNDC3B, FBXL8, OPTN, GALNS, SMIM14, H4C9, SMAD3, ZNF814, AKR1B10, VNN1, ACYP2, RNASET2, DPYSL3, ZFYVE1, MGAM, GUCY1B1, TSPO, GLB1, ARMCX1, ANKS1B, KLF7, PNMA3, EFHD1, CYSRT1, ANG, GRIN2B, PHC1, AFAP1L2, GADD45A, GRAMD1A, MAT1A, STAMBPL1, C6, EIF4E3, RNF11, STK32A, CTC1, SEC14L2, FBN1, COL4A6, GRB10, MORN2, GRM7, ATOH8, ANKRD33B, CDKN1A, MYL9, CCDC159, EPHA7, POU1F1, LNP1, FBF1, ARL4C, HLX, ZKSCAN4, LZTS3, ZNF570, EPDR1, SMAD1, FAM229B, NME3, RIMKLB, ABHD14A-ACY1, VASN, BSDC1, RRAD, GDF7, MAN2B1, RAB9B, B3GNT9, RNASE4, SLC30A4, SLC6A16, C1QTNF6, ARRDC1, SAC3D1, RORC, HKDC1, BST1, LVRN, GPR39, ELL3, ABCA7, RASGRP1, IGF2R, ISYNA1, PGAP4, PLCXD2, FAM227A, MZT2B, ZNF329, KCNE3, C4B, SLC40A1, SHANK3, SLC44A5, CHAC1, ANKRD24, TP53I11, LOC102724560, MYO15B, CYP1B1, ANXA6, PPARA, RAB6B, RAMP1, UBE2L6, CITED2, ORAI3, CLSTN3, NLGN2, PLCE1, CCDC191, KALRN, TIAM2, GPRC5B, MACROD1, ECM2, PPP2R5B, NYNRIN, EMILIN2, OR2I1, IKBIP, ACCS, ADPRM, PARM1, CCDC142, EDN1, GSTM4, TNFAIP1, CFAP251, SPATA6, DNASE2, COL11A1, TERB2, DUSP10, FHL1, ASIC1, CRYL1, PLCD1, NMRK1, PXDC1, PLEKHM3, S100A10, ERICH5, DNAH1, ZNF584, C8G, TCEA2, TFAP2A, ITPK1, MEIS3, IFIT2, HACD1, ADAMTS13, STARD9, PIEZO2, C1R, UNC13D, SLX1A, PEX39, LCAT, TTYH2, ARMCX2, CAPN8, FSTL1, TMEM129, CD96, ZNF597, TRAF5, KCNH7, CARNS1, STAG3, NADK, CPEB2, DPM3, FNDC4, ATP8B1, TRIM73, BMP8B, CXCR4, LOC730098, ZNF503, PRICKLE2, ZNF891, TOM1L2, ASB16, GBP3, H2BC12, CADM3, FOXE1, TNNI1, INKA2, SLC16A10, TBC1D3D, GAMT, TOMM7, ABCA2, TMEM200B, IL1R1, CD200R1, ZNF385B, IGFBP7, NPIPB2, MOB3C, KREMEN2, DHRS11, SLC27A1, SLC4A5, BAMBI, IFIT1, BRINP3, PSG5, RBP1, SELENBP1, LETMD1, HAO2, PCDHB12, LGALS1, TK2, SLC41A1, ZNF517, ACSS2, CTBP2, GBP2, ALDH1L2, ZNF773, AKR1D1, ITGA1, TBC1D3L, WDR54, DPYSL2, ZDHHC8, HAGHL, P2RX4, LMNTD2, CHRM3, WDR97, TFCP2L1, DNAH17, UBXN6, TBC1D3E, TSPAN15, COL6A1, TMEM191B, PDLIM7, ULK1, BNIP3L, TMEM143, ARHGEF40, NPHP3, FMO1, DENND2A, CACNA1G, UGT2B11, ZNF69, PPP1R3B, SALL1, CASP8, RNF217, GSTM3, SGMS2, FZD2, PGRMC2, HGSNAT, ARSL, EREG, ERFE, HYI, VN1R1, ZNF548, PLXNA3, RAB26, ZNF846, ZSCAN18, CFAP91, SLC26A6, NICN1, CDO1, SPOCD1, MMAA, TRIOBP, BBS4, MAP1LC3A, CYP3A7, ACSM3, VSIG10, C4A, ZNF544, NDRG4, PLA2G4C, RETREG3, TMEM268, APOL6, UNC93B1, AFF1, ZSWIM4, ZNF554, MAP3K12, DYSF, TBX18, DYNC2LI1, SPATA17, PRR15L, SERPINF2, PWWP3B, MIB2, SPARC, CREBRF, CALCOCO1, IFITM3, ZNF284, WBP1, IMPACT, ZNF514, CLDN3, GRAMD1C, CTBS, ADA, GRN, UGT2B4, TRADD, IGSF3, CROT, STK38, PPP1R3G, PACS1, KIAA1217, LTBP1, REEP2, GRID1, ERBB2, TUBB3, MX1, AP5Z1, BCAS3, RGS10, THNSL2, MRAS, NPW, PIWIL2, LHX9, CHRNA1, DDX60, ZSCAN9, DPPA2, ESRRG, MINDY3, TGFB1I1, MYL6, TMEM38A, AMPH, WASHC3, MAML3, HLA-E, CHST10, ETFBKMT, TPCN1, TGFB2, JUNB, SLC6A15, SLC33A2, BTN3A1, BCAR3, UGT8, ADAMTS6, KDM4D, SAXO4, MANBA, TRAF3IP2, CDH6, CYSTM1, PDLIM1, CLIP3, PLA1A, SCNN1D, PLEKHG5, AURKC, ZBTB47, NAB1, MARCHF2, KCNC4, WDR13, CAPS, TCTN1, ALKBH7, ADM, C17orf107, SOWAHB, UPK1B, THAP8, NUDT8, LLGL1, PKD1, LIAT1, HMGCL, VAT1, PHKG1, PITPNC1, ENPP5, PLEKHA6, ZFYVE19, SLC17A2, SPARCL1, MSL3, ELMO1, ABCB4, MICAL1, OPLAH, C4BPA, SLC49A3, FAM20C, HIVEP1, ZBTB22, COL22A1, INHBA, NABP1, ETS1, NOD1, TMEM74, SMIM1, RDH5, NEB, GC, TIMP1, ZXDB, CFAP263, TMEM141, BMPR2, ZNF547, MAGEA8, MXD4, OAS1, GCNT3, ABCC2, BAAT, MMP19, AADAC, SPSB3, JAG2, ABI3BP, P3H1, IFT22, SEZ6L2, RRAS, LTBP2, NATD1, ADH5, HBP1, TSC22D3, ROGDI, RARB, ERLN, ACOX3, EEIG1, SPAG16, ICOSLG, TMEM132A, LEPROT, TMEM243, C6orf132, PDE7B, RNF122, GGT1, CLBA1, BBLN, CHSY3, ZNF599, PRDX5, SNAI2, RAPGEFL1, SYCE1L, ZSWIM9, TTC21A, CPA6, CAMK1D, VIM, VLDLR, MLLT3, GPX4, GLTPD2, H2BC15, SULT1A1, SLC5A9, ALDH4A1, IFT20, PFKM, SRGAP3, FGF11, ANPEP, OSBPL6, VNN2, SSH1, BOLA1, ICAM5, CCDC152, RAB37, KDM3A, C12orf56, CMBL, KLC4, ZNF396, RNF121, STAT4, OBSCN, CSRNP3, ADAMTS5, LAMC2, ACSS3, PLAU, PLCB3, GPR155, CDKN2A, ABHD8, RHBDL1, HES2, KIFC2, PLAAT4, MAGED2, DDIT3, YPEL2, TUBB8B, SNTA1, PNMA2, ANKRD42, C19orf33, DCAKD, MCF2L, KLKB1, AKR1C4, FOLH1, SLC7A7, ABCC3, CHSY1, ASPA, ASPHD1, CST3, DSE, ARHGAP25, CAV1, IL18BP, HDAC9, ODF2L, SHFL, PLD3, SEC31B, MEGF8, SH3BP5, TAGLN, ZNF446, NPR1, ENKD1, ATOSA, CAPG, ZNF438, PCSK1N, JAK1, PABPC4L, CCDC78, ARHGAP24, CCDC88B, FUOM, AAMDC, WIPF1, H4C8, ZNF790, RAB30, NDUFA3, ENKUR, KLF2, GABRR1, LURAP1L, RRAGB, ERAP2, FBXO32, RILP, CIMAP1B, FAM89B, MNX1, DNAI4, RASA3, COLGALT2, ZDHHC1, ASS1, LAG3, ARMC2, ZNF610, MCOLN3, GFOD1, ZNF488, RGL3, MROH1, PLAAT3, MLKL, KDM4A, PLEKHG4, PKLR, ACAD10, CD47, ZNF580, MGST3, SLC17A5, AGBL2, ZNF345, MID2, BMP1, ST3GAL1, FAM171A2, TNFRSF14, TMEM37, KLC3, HS3ST3A1, COL4A4, PMFBP1, TCIRG1, ARPP21, CXCL6, AHNAK2, ZNF264, ZNF528, SERPINB8, IFT70A, FAM131A, PGGHG, TMEM91, CABCOCO1, UBD, C1QTNF1, ATP2B4, GLCCI1, DOP1B, CRISPLD2, NFIX, SVIL, JUND, RNF39, LOC102724428, GUCY2C, AQP10, TG, ZNF83, ARHGEF37, BBC3, SLCO1A2, CTSE, TRIM21, TCP11L2, NFKBIL1, AKAP6, ITGA5, SNX19, MFGE8, SORBS2, SRC, TMEM217, WWTR1, OAS3, KCNMB4, SH3BP2, ZNF419, TCAF2, TMC4, OXLD1, ADH6, BTG2, CYP2S1, MNMIP1, GALNT10, MTMR11, C2CD4A, KHK, PLIN2, IGFBP3, IFI6, ABCA6, TYSND1, PARVB, CCDC106, RAB3IL1, SLC15A1, KIF12, CTSK, AKR1C1, RCN1, TRANK1, PXYLP1, CDA, RARG, LAMB3, SQOR, CA3, SNX18, PLCH1, ANKRD36, TMEM163, HSF4, GPSM1, PTRH1, RUNX1, OCA2, TNFRSF25, PBLD, FAM174B, NAT2, PHGDH, EYA1, NLGN1, DOCK5, ATP8B3, DYRK1B, EXOC6B, CDHR4, ZNF577, BTN2A2, SNAP25, USH1C, PLEKHG6, NPY4R2, ROR1, PPP2R3A, DDIT4, ABCA3, SLC12A4, PGCKA1, CYP27A1, GPRC5D, MGAM2, GHR, PAPPA, HR, SERF2, SGSH, PPP1R13L, RERG, P2RY8, GALM, HEXIM2, CAPN5, KCNJ16, SYT1, APC2, RNF150, ZNF605, NRBP2, ITGB8, ABTB1, CDHR3, RGS5, ASIC3, TSNAXIP1, INTU, TMEM107, ATG2A, BEST3, LRATD2, FBXL20, COL1A2, GPRIN2, COL6A3, MMP11, DNAJC6, FBLN7, METRNL, CEP68, AHNAK, PCDHB9, PDK4, PLEKHO2, TRIM38, FN1, PAPLN, NRARP, NEXN, NTAN1, NOXA1, FARP2, SLC27A6, SPSB1, NOTCH3, FCGRT, ESAM, ALDH2, SESN3, LRP1, FMOD, TMEM176A, ASAH1, IFIT3, SPPL2B, CD109, HAS3, TTLL3, RNF207, SLC2A14, ANKRD23, MUC15, KIF3C, BMF, ZCCHC24, CERCAM, AGR2, ACAA2, PCDH7, FRMD3, OXCT2, SH3YL1, SURF1, PEX11A, MST1, ANKRD29, KRT80, SPAG4, IFIH1, PRRT3, TNC, ICAM4, HMG20B, ANKRD53, FAM114A1, RHOQ, SERTAD4, ACBD4, NFIB, SERPINI1, LAMP3, FAM151A, CCDC71L, OSR1, FLNB, RIGI, SAMD5, PCMTD1, FOSL2, PCDH10, GSDME, H2AC25, DNAJC12, P3H3, PRKCZ, ADGRB2, ESPNL, KLHL24, EPSTI1, CTSO, SFXN3, FAM228B, DMAC1, PTGER4, ASAP3, BLVRB, APPL2, TMEM25, ZNF197, SLC22A7, AFM, ADAMTSL4, DMPK, HCFC1R1, DKK3, HTRA2, MT1X, FKBP9, SPTLC3, PLK2, D2HGDH, CACNA2D4, UGT1A1, PDK2, TLR5, CLIP2, HFM1, C1S, FBXL16, GCOM1, SIAE, SPON1, CIDEC, PALM, PODXL, GALNT3, HS6ST2, ALKBH3, CCDC69, UNC5CL, CHST7, NACAD, S100A6, GPR158, SMLR1, SYTL2, KCNAB1, AMN, CD68, EBF4, SLC39A13, AKR1C3, ANXA8, CFH, SLC25A6, CEMIP, DENND2C, TMEM120A, PCDH18, MORN1, BEND7, ALS2CL, DCN, MYOF, PNPLA2, TMEM65, LRIG3, SIRT5, SLC38A11, PLXNA2, RNF208, ZNF836, ANKRD36B, ZNF880, PCED1B, DDX60L, ABHD15, LIPA, VPS9D1, ETHE1, CFAP119, PLA2G4A, ID2, ZNF84, NBEAL2, CT83, QPCTL, PRR15, LYPD6, LRRC75B, AQP7, ZFP90, ANXA1, PON1, MAFB, NODAL, STS, PIK3IP1, H4C15, FADS3, PHF7, ATXN7L1, HECA, SCRN2, SUMF1, DAPK2, CPB2, ABCC10, JADE1, SUSD6, PEX11G, COL24A1, SERPINA7, FBXW9, GRAMD1B, BNC2, FSTL3, CHST11, YPEL3, TMEM150B, ORAI2, PAPSS2, CHST2, MFAP2, ABR, PIPOX, TMEM86B, ZNF524, LRP11, CDH24, EML6, DRC7, XDH, SHC2, SERPINF1, C14orf132, C11orf68, LRRN1, FHIT, SUSD2, SOCS2, GALNT6, MXRA7, FILIP1L, CCBE1, RXRB, PINK1, NACC2, TWF2, MACROH2A2, MGMT, RAB11FIP5, HMGCS2, SMIM32, NPY4R, ABCB1, SULT1C2, RAB4B, CORO2A, ZNF382, ANK3, MC1R, RHOB, TBC1D9, SAMD9, BRD3, TRIM74, ZPLD1, ANO7, THSD7A, GBP1, MOB3B, DNER, CRYBG3, AMACR, LRRC3, GRIA2, EYA4, ITGA9, MAML2, HOXA5, MAN2C1, ADAMTS10, RASGEF1B, NAGK, MT1F, HCN4, CA4, RNF224, MAOB, TFAP2B, OLFML2A, AZGP1, COL16A1, IGFBP2, ING4, DUSP19, PROCA1, CDH23, LRP2, TBC1D16, PIGZ, DAPK3, MPG, CALML4, MXRA8, PIK3R1, IGFBP4, LHX1, LMO4, CYP3A5, SSTR3, PPOX, CTSF, H2BC5, UGT2A3, ATRNL1, DNAJC4, RBCK1, ACVR1C, BOK, COTL1, ZIK1, PRODH, FZD1, DORIP1, PKDREJ, CCDC7, SPACA6, LMO3, UGT2B15, RASSF6, DNAAF9, ZKSCAN7, ZNF540, PCYT1B, LITAF, GAA, LMCD1, KLF4, SCTR, H3C6, EVA1B, SYNE1, TSPAN33, TMEM63B, RELN, CUL7, MSRB2, C19orf12, GSTM2, NPAS1, COX7A2L, PTN, TMT1A, KCTD1, C2orf15, AVPR1A, PRSS23, TPM1, NFATC1, CCNG2, SPMIP4, RIN2, PTGES3L

Column: 41392_2025_2321_MOESM4_ESM.xlsx-Sheet1-Unnamed_1
Genes (1917): MRAS, PRICKLE1, CCDC191, BOK, BTN3A2, GLCCI1, TRIM73, C14orf132, ELMO1, COL8A2, ACYP2, TRAF5, CLGN, MYOCD, FOSL2, UNC93A, GRIN2B, CHSY3, BCL2L11, MFGE8, SMIM14, CNTNAP1, ANXA8, GRM7, SNAI2, LRRC66, ERBB2, GPSM1, RNASET2, P4HTM, FAM20C, BBS1, NDRG4, C10orf67, LNP1, KCTD17, DAPK2, SRGAP3, H4C8, PLD3, CCDC78, METRN, SFRP4, EEIG2, LAMA3, PWWP3B, SMLR1, FRAS1, RNASE4, ZNF846, ZDHHC1, DNAJC12, GLIPR1, ACSF2, ELF3, EFNB3, PBLD, SMIM1, RNF39, ABCA7, MTHFR, SMIM32, RAB37, CAV1, RGL1, TMEM107, TP53I11, DOCK5, RGS5, ROGDI, MXD4, GBP2, ATG16L2, TFCP2L1, CLDN9, PNMA3, ITGB8, MEIS3, RTL6, FOXO4, AMZ1, USH1C, COL4A2, MGMT, DGKA, TGIF1, SPPL2B, KHDC1, PTN, NPAS1, RAC2, LPXN, MINDY3, ZNF540, UNC5B, COL22A1, FBXO16, HMGCL, MPG, ZNF580, BEST1, FMO5, TMEM191B, CD47, MMP24OS, LAMC2, NME3, HSF4, WDR97, TUBA1A, UGT1A1, ZNF544, ERFE, COL6A1, NRK, NPHP3, HIVEP1, PEX39, CD37, FZD8, NEURL1, ARNT2, UCP2, PLCH1, MOB3B, AMACR, MNMIP1, MAP3K12, ACKR3, PIK3CD, TUSC3, AKR1C1, EYA1, ZKSCAN7, SAC3D1, LZTS3, PTGIS, ARL4C, ANKRD29, MPP1, SLC29A4, CCDC142, MT1F, H4C14, VANGL2, MT1E, GCNT3, C12orf56, BOLA2-SMG1P6, HS3ST3A1, SNX29, TLCD5, COL4A6, FUOM, BTBD2, TYMP, PIEZO1, GC, ANKRD24, MLLT6, FAM47E, TRIM44, CYSRT1, KCNJ3, GARNL3, ECI1, PRSS12, ARMH1, NRBP2, EPPK1, HECW2, DPYSL2, MXI1, PHYHIPL, ZNF671, NPY4R, SMPX, KIF12, DENND2A, GALM, CIMAP1B, ARMCX2, CHRM3, MACROD1, NOXA1, AADAC, PRDX5, ADGRL3, SOD2, SGK1, FAM174B, KIAA1217, FAM131A, CNTNAP3B, CFAP263, MEAK7, NUMBL, TNFRSF14, TNFRSF25, ITGA5, PGM2L1, HS6ST2, SLC41A1, LHX1, TIMP4, PCDH18, STAT2, TERB2, DUSP10, GPR39, CT83, PDIA5, DNAH1, DPPA2, FN1, PITX2, C12orf75, RUNX1, BBS4, HGSNAT, UACA, CYB5D2, HCN4, PIK3R1, ZNF880, ZNF197, PLXNA3, ZNF610, SERTAD4, SLC8B1, AOPEP, MAOB, SCARB2, ABCA6, TBX18, CD109, AKAP12, STX4, SCNN1D, ZNF618, ACSM3, ZNF891, AMPH, ZNF382, HAS3, HACD1, DMPK, TGFB2, NAT2, RHPN1, C17orf100, ZNF503, PRX, FBN1, SOCS2, ANK3, MYL6, RRAGD, LMO4, TRAF3IP2, NCOA7, ACCS, BDH2, IGDCC4, ZNF605, RAVER2, CPM, ZIK1, BLVRB, DCN, BTBD19, CTSS, ENKD1, TSPAN5, PITPNC1, UGT2B15, SEMA4B, C6orf132, KIF3C, GNB4, CYP2S1, LYZ, VIM, PPIL6, PLAU, EVA1B, DDX60, H2BC5, AMY2B, STARD9, CPEB2, ANO9, CADM3, ULK1, RARRES2, ATOSB, PDE5A, WIPI1, MACROH2A2, JUND, HBQ1, QSOX1, TMEM139, MAML2, ZNF329, SH3BP5, PCYOX1, GCKR, LMNTD2, TUBB3, ALS2CL, BNC2, CSF1, UBA7, ESPNL, HTR1F, ZBTB47, AXL, TMEM8B, KLKB1, GABRR1, WNT4, MIB2, CKAP4, CADM1, TNFRSF19, C1R, RAB27B, IGFBP4, OXLD1, IGFBP3, DHRS11, GRID1, STAT5A, PAPPA, SIK1, C1QTNF1, ACSL5, COX7A2L, MVP, MT1X, TCEA2, RASGEF1B, ABCC10, IGFBP5, FADS3, DNASE2, AQP7, S100A11, CIDEB, DORIP1, NPW, IFIH1, AREG, PON3, VTN, AKR1D1, SLC8A1, MST1, SQOR, ICOSLG, PLXNC1, PCSK5, TBC1D3E, RBCK1, CRAT, MORN1, ATP2B4, NPR3, P3H1, BMP1, PPP1R3G, REEP2, DAPK3, TMEM268, TUBB8B, WWTR1, LGR5, CDKN1A, ZNF616, SLC66A3, C4BPA, SGCB, LYL1, C19orf12, MARCHF2, TSPAN15, RAB26, MEF2B, CCDC40, FAM229B, ASS1, FMO1, ALKBH3, PLSCR3, SORD, GALK1, TRAM1L1, CCDC28B, CARNS1, PLA2G4C, BMPR2, CARD19, AAMDC, FZD2, FLNB, BCAR3, SSTR3, NFKBIL1, AFM, SULT1C2, THSD7A, INHBA, ZNF517, CAPN2, STEAP1, SLC16A10, KREMEN2, RASSF6, RFNG, NAT14, WIPF1, SEC31B, CORO2A, YPEL3, CDH6, SH3BP2, SLC39A13, TLCD4, CDH17, PPOX, SPON2, TCTN2, HSD11B1L, MXRA8, CREBRF, PGRMC2, LRRN1, IDS, NPR1, KLF4, PLEKHG4, F2R, G0S2, IFT20, ZNF836, H2AC6, APOBR, ASB16, LRRC31, ANXA8L1, IFI27L2, SULT1E1, ZNF235, EID1, POU1F1, COX14, LTBP1, IFITM3, PAPSS2, SPRED3, TBC1D16, FAM20A, TMEM217, TSPAN33, SLC22A7, RILP, GTPBP2, VSIG10, SPATA6, EPDR1, ACAA2, TUB, ARHGEF40, KCTD1, NODAL, GIPR, GRM3, PHYKPL, TYSND1, CAMK2N1, H2BC21, TPRG1, PDLIM1, MORN2, PKD1L2, MTMR11, NNMT, PTCH1, LGALS1, MN1, LRP11, SLC23A1, PKD1, ZNF865, ACVR1C, BMP8B, PPARA, CABCOCO1, RNF11, EPSTI1, FNDC4, MXRA7, RCN1, PCDHB9, ENAH, ADGRB3, GPR162, SLC30A4, FBXW9, ABCA2, FAM222A, ZNF584, KDELR3, PRXL2B, EREG, FMOD, TMEM54, RTN4RL1, RARB, TMEM163, PLCB3, ITGB4, KDM3A, GLP2R, ELOVL4, ABCC2, AKR1B1, TNNI1, CYP3A5, ASTN2, NRCAM, CST3, ARSA, MMP14, ACOX3, MEX3D, TSNAXIP1, BBLN, DDIT4, THNSL2, CA4, TMSB15B, BTN3A1, RORC, SYTL4, COL16A1, ABHD15, HKDC1, SPTLC3, MAN2B1, SORBS2, PROCA1, ARMC2, SULT1A1, IMPACT, TRIOBP, TIMP2, FARP2, FAM117B, UBXN6, GRAMD1B, NDUFA3, TSC22D3, HCFC1R1, HLA-E, MGAM, H1-2, PIEZO2, CDH2, TFF3, LRATD2, MX1, ZSCAN18, BEND7, RNLS, ADCYAP1, COL6A3, ORAI2, PLIN5, RELN, HOXA5, ADAMTS5, TMEM63A, TESK2, PCDH10, AKR1C2, EPHX1, LEPROT, ZBTB8A, INAFM1, TMEM63B, PACS1, FAM228B, NBEAL2, PIPOX, CITED2, GPR137B, CHST11, SLC22A3, SEMA3G, RALGDS, TTC21A, TMEM150B, CTH, ZNF488, FAM241A, SLC25A6, SLC12A4, HEBP1, ANXA2R, COL1A1, NINL, PPP1R26, ST3GAL1, LIMS2, FBXL16, PDZD7, RNF224, P2RY8, ATOSA, RIMS3, ACAD10, SLC5A9, PLXNA1, MAT1A, ENTPD2, IGF1, IFT70A, MNX1, HHAT, PHC1, LAG3, DNAH17, CASP8, BHLHE41, SMAD1, FOLH1, D2HGDH, ARHGAP12, TNFSF10, PGCKA1, AP5Z1, BMF, ZNF827, BIRC3, IGSF3, GUCY2C, CTSF, PLCXD2, ABI3BP, NATD1, ID2, SRGAP2C, RASA3, ARMCX1, IGSF23, TSPOAP1, TMEM63C, SRC, RAMP1, AFF1, HTRA2, DNAAF3, ARRDC1, DEPTOR, TMEM80, GABRA4, ETFBKMT, TRIM21, RGL3, GPR146, THAP8, VLDLR, LIPH, MC1R, GUCY1B1, STAG3, KALRN, PPM1M, NDST3, VN1R1, AMIGO2, FGL1, CCDC88B, ACOT12, VNN2, MCF2L, F12, RDH16, TRIM29, PDE7B, ZNF528, PSME1, TRAF1, NFIX, STAMBPL1, ANXA1, GPR161, PLK2, EIF4E3, RIN2, CA5B, DKK3, TCEAL3, SYTL1, CDK19, QPCTL, PGGHG, KLF7, TP53INP1, GLI4, GRAMD1C, UNC13D, NPY4R2, ARL6IP5, CSAD, CD96, LVRN, TLR2, B3GNT9, FBLN7, ACSS1, TBC1D2, CABLES1, OR2I1, CREB3L3, SETD7, EDN1, CAPN12, SVOPL, BEST3, SAMD11, MMP11, OAS3, HS3ST3B1, EXOC6B, IDUA, CYBRD1, CPE, VEGFB, CLIC6, PPP2R2B, SLC2A14, SMPDL3B, TBC1D3D, ITGA9, TFAP2A, ABCA9, PCDH7, MLKL, RAB9B, H4C9, MYL5, CASZ1, XCL1, ZNF814, PODXL, BTN2A2, ZNF497, SAMD9, SERPINA1, ZNF599, B3GNT3, CYP27A1, CCDC159, FZD5, SELENBP1, UGT2B4, ZNF84, ENPP5, ADAMTS13, CELSR3, BOLA1, OTUD1, FAM171A2, GPR158, PLCD3, TPCN1, PARVB, ZXDB, RHOB, DAO, SLC40A1, WDR83, EPB41L1, FGD6, DNAJC4, ZNF514, TENM2, FABP1, DYNC2LI1, TRIM9, ASPHD1, UGT2B11, NUPR1, GPR176, GSN, KDM4A, ZNF404, RNF208, DNAJC6, KCNMB4, SPARC, AKAP6, CDHR4, C11orf68, PSG5, RARG, CDHR3, SURF1, GCOM1, GFRA1, HSD17B11, TCN2, ECM2, MST1R, SLC38A11, ZFP28, FAM227A, CFAP251, WASHC3, ACBD4, POU6F2, ICAM5, TNNT1, BLOC1S1, ROR1, DMAC1, ABCG8, CXXC4, CAPN8, DCAKD, PNPLA4, DEFB1, PON1, MYL9, SLC6A16, AVPR1A, WDR13, CHMP2A, PLCE1, COLGALT2, NLGN2, EMP3, ENTPD8, BAIAP2L2, PARM1, CFAP69, ZNF773, GPX8, ZBTB22, GALNS, SEZ6L2, PBXIP1, GNPTG, MOB3C, PLTP, PKDREJ, TLR5, PRRT2, ALDH2, CFB, JAG2, CEBPD, FHIT, TFAP2B, HMG20B, ATXN7L1, KYNU, ATXN1, ZNF362, COL4A4, TAGLN, SLC22A4, GSTM3, CRACR2B, WBP1, BRD3, EMILIN2, SHROOM3, ZNF577, SLC41A2, HAGHL, RDH5, CEMIP, ZNF554, EML6, LMCD1, GADD45A, SLC49A3, RETREG3, H2BC15, ING4, DNAAF9, SUSD6, HAO2, DGAT1, SLC27A1, GRAMD1A, TCF3, UGT2B7, TMEM256, MAP3K6, HIP1R, MT-ND3, PHETA1, TGFBI, FOXE1, SULT1B1, C2CD4A, MICOS13, OSBPL7, IL17RC, C12orf57, CCN5, KREMEN1, ADH6, CNTN5, SAMD5, HPR, RXRB, RRAS, TMEM243, CCDC183, FBN2, FKBP9, KRTAP19-5, GABARAPL1, SAT1, IFT22, EIF4EBP1, NEBL, UGT8, TBC1D9, ADGRB2, LTBP2, SUMF2, S100A10, MAGED2, ERP29, SOSTDC1, SULF2, LITAF, OSBPL1A, PLEKHM3, IKBIP, ZFYVE19, RRAGB, SCTR, SPEF2, IFFO2, CHPF2, IGFBP2, FBXL8, IFIT1, FGF2, NABP1, NACAD, VPS9D1, TRIM38, GARIN5A, CMBL, CDA, CASTOR1, ZNF790, TPM1, KPNA7, LAMP3, MUC15, ZNF438, FILIP1L, KSR1, SPATA20, PLEKHO1, CCDC106, CLBA1, BBC3, PLEKHA6, ADAMTS10, CCBE1, MID2, FBF1, CRISPLD2, CGREF1, SIDT2, MROH1, PLIN2, TWF2, NLGN1, PLCD1, CHSY1, CA3, PPP1R3B, ABR, CACNB3, FAM89B, TSPO, DDIT3, MPND, H2AJ, SRD5A3, TNK2, ADAM28, SCN4A, FRMD3, KCND1, KIFC2, VASN, OSBPL6, COL24A1, NOD1, RND1, LHX9, FAXDC2, PLAAT4, PRG4, TCP11L2, NADK, PDK4, TRAPPC5, SNX19, CCT6B, ZKSCAN4, C1orf56, TMEM74, HMGCS2, PPP1R3C, CHAC1, EPHA7, HLA-A, SERPINA7, COL4A5, ANXA4, COTL1, DPP7, DNER, BST1, CXCL12, TMEM200B, RAG1, UNC93B1, ANXA6, FAM13C, SPMIP1, PCSK4, HABP2, IGFBP7, SLC7A7, PCK2, NUDT18, PRODH2, TMEM38A, GLB1, CDC42EP2, ABCC3, MFAP2, TMEM51, PLEKHO2, KLF2, DTD2, PDLIM7, RALGPS1, MYO15B, PLA2R1, KCNK6, NFATC1, ZNF547, SGSH, KLC4, ANG, LURAP1L, ANKRD33B, ASIC3, RHBDL1, CD200R1, ABTB1, H2AC19, LGALS3BP, MSRB2, ZNF512B, CTBS, TGFB1I1, SLC30A1, SLC34A3, CLEC5A, PDK2, BRD3OS, LAMB2, APBB2, CCDC102A, PAPPA2, SH3RF2, IFIT3, EYA4, IQUB, SLC39A5, ADM2, IRAK3, TMEM65, NEK11, TMEM91, HLX, CHRNA1, ABHD17C, C17orf107, ST3GAL5, ANKRD36B, CDH23, GPRIN2, CCDC74B, PRICKLE2, CYSTM1, PRR15L, ITGA1, ULK4, MLXIPL, SLC6A9, SPOCD1, FZD1, CRIP1, DUOX2, TMEM129, SOWAHB, C1S, MAP3K15, GFOD1, SCRN2, CROT, NOTCH3, SHH, TMC4, C4A, CLIP1, KCNJ8, RNF121, DNM1, ADH1C, EPHA10, DNAH5, SLX1A, HMOX1, CEP68, APPL2, DNPH1, SERPINE2, ATP8B1, SERPINF1, EXOC1, SLC27A6, CTSE, C6, ASAH1, EPS8L1, ECE1, PCYT1B, GHR, CFAP91, PTX3, GFI1, MT1G, HR, MSL3, ITPR2, LYPD1, HBP1, C2orf15, TMEM37, TRAPPC6A, SOX5, GRB10, ADM, PLXNA2, KCNJ16, P3H3, ALDH4A1, BSDC1, PIK3IP1, NACC2, PANO1, TDO2, GALNT3, IDNK, GAS2L1, MAFB, TMT1A, CHST9, GPAT2, KLHL24, PTRH1, BTG2, RPS10-NUDT3, ENO2, HFM1, HBEGF, ALDH3B1, ISYNA1, BTBD9, ZSWIM9, CTBP2, OXCT2, SERF2, NEXN, KCNC4, NTN4, TPBG, PXYLP1, ZCCHC24, EFCAB12, EFR3B, NTAN1, CRISPLD1, EEIG1, GDF7, AZGP1, PLCXD3, MICAL1, LDAF1, LRIG3, RASSF10, ABCB1, RIMKLB, ANKRD36, PMM1, SLC17A2, SAMD13, RAB3IL1, APAF1, COL11A1, GBP1, NYNRIN, WDR54, GSTM1, ABHD14A-ACY1, SIRT5, CHST7, DSC3, KCNH7, SRGAP2B, PLEKHN1, ATG2A, CHST10, DLG4, PALLD, PKHD1, MGST3, NEB, H2BC11, CNFN, IL1R2, H2AC11, PFKM, SPAG4, AHNAK, PEX11A, SLC26A6, JAK1, LLGL1, PTPRQ, XDH, LRP1, NIBAN1, CRTAP, PLPPR4, IGF2R, IGSF9, CDC42EP3, PTPRZ1, SMAD3, ERICH5, ANKRD6, H2AC25, CDYL2, SPACA9, TMSB4X, SEC14L2, MSANTD3-TMEFF1, CTC1, LRRC75B, ADAMTS15, NDRG1, CSTA, ERAP2, ABCB4, ZSCAN31, TIMP1, ADH5, RGS10, SPIRE2, B9D2, TP53INP2, ZBTB20, CROCC, GPR153, CEACAM19, PAPLN, INPP5J, NCF2, CAPN5, CIDEC, HDAC9, SLC48A1, PLCG1, ZNF229, SUMF1, MELTF, ULK2, SSH1, SHARPIN, LGI1, PALM, TMEM120A, ALPL, MICALL2, TTLL3, AURKC, ETS1, CCNI2, TBC1D3L, ELL3, FHL1, TBKBP1, ZNF829, DMRTA1, VSIG1, CACNA2D4, ABCA3, ZNF264, SESN3, ZNF419, RAB17, TMEM178B, WDR31, C1RL, TPD52L1, GLTPD2, ACOT9, CACNG4, DSE, GPR157, RASGRP1, ALPK1, RNF217, ZEB2, C19orf73, ATRNL1, ARPP21, EBF4, ODF2L, HES2, ATOH8, DRC2, RAB4B, BMPER, ZNF446, TMEM25, CFH, VAT1, LMO3, SPATA17, CD55, FAM153A, BBS12, LIAT1, SEMA6C, PRODH, PCMTD1, PARP10, PLEKHG5, PFKP, IFI6, STK32A, CPB2, MAF, ERLN, YPEL2, CDHR5, KCNAB1, DPYSL3, TMEM176A, BTN3A3, ZNF462, SPSB1, PLEKHA7, RAB29, GLB1L3, PABPC4L, TMUB2, PDGFRL, SLC15A1, AMOT, GPRC5B, RASA4, FBXL20, KCTD18, YPEL1, ZNF274, FBXO27, ADPRM, PRDM11, NMRK1, A4GALT, SFXN3, LETMD1, ANKDD1B, KRT80, PNPLA2, ZNF211, CPPED1, TRANK1, IFIT2, PLPP1, MMP24, RNF103, PCDHB12, LRP2, KCTD15, PRKCZ, CYB561, PLA2G4A, SLC2A10, MEGF8, PHF7, MCOLN3, ABHD8, TM7SF2, MAML3, C19orf33, CCDC85B, HPN, MMP17, TM4SF4, H3C6, ZNF524, RASSF4, KMT5C, ZNF548, NCKAP5L, ZNF69, VMAC, ZNF83, AGBL2, GAB1, CA13, NRARP, PCSK1N, VNN1, ANO8, MAP1LC3A, SERPINA4, CRYL1, CAPS, PTPRM, C20orf96, ORAI3, ANPEP, SYCE1L, APC2, ANO7, JADE1, CALCOCO1, CCNG2, CCDC7, PLAAT3, PINK1, BNIP3L, ZNF132, SH3YL1, COL12A1, DNAAF4, CDKN2A, CUL7, IFNGR1, AGPAT4, STS, TNC, EFEMP2, DALRD3, PLA1A, LCAT, UGT2A3, ZNF568, CRYM, MSRB3, TMEM184B, SPAG16, MTURN, FSTL1, MRGPRF, CDH24, CLDN11, H2AC18, CCDC80, TIAM2, SALL1, RABAC1, SPMIP4, CCDC112, PGAP4, CCDC9B, UGT1A3, CXCL6, EME2, PTGES3L-AARSD1, BCAS1, PMFBP1, THRA, OLFML3, APOH, NFIB, DYRK1B, DYSF, SERPINI1, OLFML2A, RAB11FIP5, COL28A1, MANBA, BAHCC1, SHANK3, MATN2, ZFHX2, LIPA, ETHE1, ADAMTSL4, PLSCR1, MDGA1, UGT1A4, ZNF597, DOP1B, IL22RA1, ENKUR, CRACD, TMEM160, PPARGC1A, CDKN2B, ADAMTS6, C8G, AGR2, BMP6, CERCAM, GSTM2, TCAF2, PPP1R13L, HES6, NPHP1, CERS1, PLEKHG6, HSPA12A, KLC3, DDX60L, AHNAK2, CLTRN, HSD17B14, RAPGEFL1, INTU, VGLL4, CLIP2, ZNF396, NUDT8, H4C15, ITPK1, UPK1B, PRRT3, SVIL, PIGQ, SLC44A5, CHST13, CLSTN3, PNMA2, LRRC3, ME3, TMEM132A, TNFAIP1, RNF122, SEMA3B, RBP1, PHKG1, GJB2, ARHGAP24, TNFAIP3, SERPINF2, CCDC71L, SP100, CSRP2, MZF1, SNTA1, MAP3K14, ALDH1L2, GAMT, SPSB3, FSTL3, THBS3, GALNT6, SLC4A5, NUAK1, SLC27A5, PORCN, KDM4D, NBL1, C1QTNF6, MYEF2, COL3A1, BCAS3, TMEM141, AMN, ZNF385B, TXNRD3, SIAE, TOM1L1, TMPRSS9, GSTM4, VEPH1, TMEM143, ANGPTL2, PLIN4, NPIPB2, AFF2, TRADD, CHST2, IFI27L1, ZNF345, RHOQ, UBD, ARHGEF37, ZFYVE1, GSDME, HEXIM2, EPOR, SHC2, SH3PXD2B, APOL6, IL18BP, NPNT, RASL12, GPC4, CIRBP, FGF11, GPX4, CTSB, FAM151A, CCDC85A, CCDC69, PHGDH, SGSM2, TMEM42, CYP3A7, CARMIL3, BRINP3, CFD, CAPG, DDR1, TBC1D3K, GPLD1, GPR155, CDO1, ZDHHC8, PKLR, CCDC152, ZSWIM8, GPRC5D, CRYBG3, ZFP90, MAGEA8, PCED1B, AMPD3, ALG10B, ZNF358, PGLS, IL1R1, TCTN1, COL6A2, NCAM2, PLD2, MZT2B, TNXB, ARHGAP25, TAFA2, AP3S1, MGAM2, PRSS23, MISP3, PIWIL2, MAP2K6, LAMA4, LDLRAD3, RNF207, CXCR4, RERG, CTSO, CALML4, LDLRAD4, BAMBI, ANGPTL4, ASIC1, GATM, DUSP19, STAT4, ZSCAN9, ANKRD53, AFAP1L2, IQCE, SLC6A15, EFHD1, SSH3, PITPNM2, TBX15, LRMDA, UBE2L6, NPM2, TMEM234, DPM3, PPP2R5B, MMAA, ESRRG, SPOCK3, SYNE1, FYN, FAM114A1, ADAMTS20, SPARCL1, SGMS2, IFT140, PTGS2, RAB30, KCNJ5, NICN1, AKR1C3, RETREG1, LBX2, ABCC9, LAMB3, ADRB2, HP, FCGRT, SIRT3, PXDC1, RNF150, SLC46A3, TMEM144, STEAP2, CDHR2, OCEL1, RAB33B, PRKCE, PDGFA, PPFIBP2, ZSWIM4, TTYH2, TRIM45, LTBP4, QPCT, AKR1B10, RUNDC3B, S100A6, COL7A1, INKA2, TMEM151A, DNAI4, RETSAT, KANK4, PNRC1, BRSK1, SNORC, AGT, ABCA10, TSPAN2, ACSS2, OSBP2, METRNL, PPP2R3A, AMT, UNC5CL, SYT1, LYPD6, SUSD2, TOMM7, PET100, ARL4A, MLLT3, PPFIA4, FBXO32, SUSD4, NAB1, SAXO4, CRIP2, AQP10, TCIRG1, C4B, SH2B2, PTGES3L, C16orf86, TAPBP, GGT1, HECA, SLC22A23, NAGK, ARSL, HES4, CD68, DLGAP1, OAS1, CLIP3, GRN, ZNF284, RRAD, PNKP, PIERCE1, ZPLD1, LRRC56, TRIM74, WHRN, CSRNP3, TOM1L2, JUNB, GRIA2, OPLAH, GRIN2A, RFX5, SGSM1, GPR37, EPB41L4B, PRR15, ESAM, FHIP1A, COL1A2, SPON1, P2RX4, OCA2, SULT1C4, ABRACL, HOOK2, ASAP3, LENG8, GABBR1, ERN1, DENND3, H2BC12, CFAP119, TMEM86B, MMP19, OSR1, PKIA, FSIP2, ARSD, MRTFA, LGSN, MAN2C1, SLCO1A2, ICAM4, GALNT10, RIGI, STK38, MYOF, AMH, SMIM24, PDCD4, LARP6, ATP8B3, BAAT, KCTD11, KCNE3, TK2, ABCG1, SYTL2, COL4A3, MKNK2, GAA, ALKBH7, PTGER4, PEX11G, KHK, DCLK2, SPACA6, ZNF570, TGFB1, SLC17A5, ADA, LYRM9, ANKS1B, SNX18, ENPP4, TMEM263, APOL1, FSD1L, DENND2C, HYI, MT2A, SNAP25, OBSCN, ACSS3, ASPA, RENBP, OPTN, SATB1, LAYN, STXBP6, ANKRD23, CACNA1G, RAB6B, CAMK1D, CPA6, GBP3, TG, ANKRD42, KRT7, DRC7, SLC26A11, CLDN3, AKR1C4, PIGZ, CYP1B1, LOXL2, SHFL, SERPINB8, RGL2, CTSK, SLC33A2
